Paper: PMC3173455
Source: Rummagene, which extracts columns of genes from supplementary tables. Genes are given as human symbols even where the study used another organism, and not in the table's order.

Column: 1471-2164-12-420.nxml--HGNC_Symbol
Caption: muscle fibres (p = 2.8 × 10-6; Fisher exact test with Bonferroni correction) (Table **4**)  Names of genes differentially expressed between the two thymuses linked to GO term 'muscle fibres'ATP2A1MYBPC1MYLPFNEBRYR1TNNC2TNNT1TNNT3
Genes (18): NOTCH1, JAG1, LEF1, RAG2, GATA3, DNTT, XRCC4, IKZF1, TCF3, RAG1, RUNX3, TCF12, LTBR, GFI1, TP63, TRAF6, IL7R, MYB

Column: 1471-2164-12-420.nxml--Gene_symbol
Genes (8): TNNT1, TNNT3, ATP2A1, RYR1, TNNC2, NEB, MYL11, MYBPC1
